Paper: PMC4744482
Gene lists read by software from the paper's tables and supplementary files (Rummagene). Names were converted to human gene symbols, whatever the organism studied; row order is not kept.

Column: v1.xml-Table_1-Somatic_mutation
Genes (5): CDKN2A, FGFR3, PIK3CA, RB1, TP53
